Paper: PMC10882920
Gene lists read by software from the paper's tables and supplementary files (Rummagene). Names were converted to human gene symbols, whatever the organism studied; row order is not kept.

Column: 12935_2024_Article_3257.nxml-Table_1-Gene
Genes (10): AIMP2, LRRFIP1, INTS6L, SNRPN, RNASEH2A, ANGEL2, GAPDH, HENMT1, RBM38, PRPF40B

Column: 12935_2024_3257_MOESM1_ESM.docx-3-Gene
Genes (26): KHNYN, AFF4, ISG20, RBMS3, BZW2, RBFOX2, PRPF40B, DCP1B, LRRFIP1, ENOX1, WBP4, NOCT, GAPDH, RNASEH2A, WRAP53, CAPRIN2, MRPS23, INTS6L, HENMT1, SBDS, SNRPN, ANGEL2, RBM38, AIMP2, ZC3HAV1L, TYW1
